Paper: PMC7893943
Source: Rummagene, which extracts columns of genes from supplementary tables. Genes are given as human symbols even where the study used another organism, and not in the table's order.

Column: 12935_2021_1809_MOESM1_ESM.docx-0-Glycolysis_Metabolism
Caption: GSVA scores as “glycolytic score”, “fatty acid score” and “glutamine score” respectively. Additional file **1**  Additional file 1: Supplementary Figures and Tables
Genes (200): AGRN, CHPF2, VEGFA, DLD, SOX9, GOT2, PLOD2, PGK1, GYS2, ALDH7A1, TPI1, XYLT2, ME1, VCAN, PGAM2, GPC4, P4HA1, CENPA, MDH1, AKR1A1, SDHC, SDC3, B3GALT6, B3GAT1, P4HA2, HOMER1, UGP2, GAPDHS, LHX9, QSOX1, HS6ST2, ENO1, GCLC, HMMR, PSMC4, RARS1, GUSB, B3GNT3, MERTK, G6PD, MET, PPFIA4, MPI, AK4, SRD5A3, ANKZF1, POLR3K, BPNT1, GPC1, NASP, CLN6, PGM2, ME2, FKBP4, SLC35A3, MIF, EGFR, DSC2, ERO1A, GAL3ST1, RBCK1, PGLS, PKP2, AGL, IRS2, TALDO1, GLRX, RPE, COG2, VLDLR, TGFBI, PGAM1, DEPDC1, CACNA1H, ARTN, CHST12, NT5E, DDIT4, FAM162A, NDST3, STMN1, CHST4, HAX1, ECD, EXT1, IL13RA1, LDHA, ALDH9A1, MED24, PDK3, EFNA3, BIK, TPBG, NOL3, CASP6, ANGPTL4, PMM2, SOD1, ALDOA, PHKA2, COL5A1, SLC16A3, CLDN3, DPYSL4, KIF2A, CD44, IGFBP3, CITED2, TFF3, ANG, PC, GALK1, ALDOB, AK3, CHST1, CXCR4, NDUFV3, IER3, TGFA, KDELR3, GALE, ABCB6, ISG20, ELF3, STC2, NSDHL, SDC1, IDH1, FBP2, B4GALT2, GMPPA, MDH2, DCN, CHST2, EGLN3, GFUS, PPP2CB, KIF20A, ARPP19, COPB2, FUT8, STC1, HDLBP, GLCE, ADORA2B, PAM, B4GALT7, SDC2, RRAGD, SAP30, MIOX, PLOD1, SPAG4, ALG1, SLC25A13, PRPS1, TXN, LCT, B3GAT3, HK2, TPST1, HSPA5, B4GALT1, GMPPB, EXT2, GALK2, MXI1, PAXIP1, NANP, SLC37A4, PFKP, PYGL, B4GALT4, CHPF, LHPP, PYGB, GFPT1, ENO2, GYS1, PKM, GNPDA1, HS2ST1, CHST6, GOT1, CAPN5, ZNF292, CDK1, AURKA, CTH, PFKFB1, IDUA, SLC25A10, GPC3, TKTL1, GNE, GPR87, PPIA, LDHC, CYB5A, CLDN9

Column: 12935_2021_1809_MOESM1_ESM.docx-0-Fatty_Acid_Metabolism
Caption: GSVA scores as “glycolytic score”, “fatty acid score” and “glutamine score” respectively. Additional file **1**  Additional file 1: Supplementary Figures and Tables
Genes (157): IDH3B, CEL, RETSAT, SUCLA2, PPARA, H2AZ1, CYP4A11, HADHB, BCKDHB, ACAA1, UROS, ACAT2, EPHX1, SLC22A5, HMGCL, ACSL1, ALDOA, HSD17B4, HSD17B7, ELOVL5, IDH3G, NBN, VNN1, CYP1A1, GPD1, RAP1GDS1, ALAD, AADAT, HSP90AA1, AOC3, GAPDHS, LDHA, ADIPOR2, NCAPH2, AUH, BLVRA, FASN, LTC4S, LGALS1, ENO2, GAD2, RDH16, FABP1, HAO2, GRHPR, CRYZ, MIX23, INMT, S100A10, HPGD, ACSL5, ADH1C, EHHADH, SDHC, ACAA2, CD1D, UBE2L6, IDH1, RDH11, ACADVL, SUCLG2, MAOA, CPOX, FH, MIF, DLST, CYP4A22, FABP2, ACSM3, SERINC1, OSTC, CPT1A, ACADM, NTHL1, ACADS, PDHA1, YWHAH, DLD, ACOT8, METAP1, ACOT2, ACSS1, SDHA, MLYCD, GABARAPL1, HCCS, ENO3, HSDL2, ECH1, BMPR1B, CBR3, CBR1, HIBCH, ETFDH, ALDH3A1, CIDEA, ECHS1, SUCLG1, ECI1, UROD, ACADL, D2HGDH, APEX1, CRAT, KMT5A, HSD17B10, ECI2, MGLL, DHCR24, ALDH9A1, HSPH1, G0S2, CPT2, TDO2, CA6, SMS, ME1, NSDHL, CA2, PRDX6, ACO2, MCEE, REEP6, IDI1, HMGCS2, MDH1, GSTZ1, PTPRG, ADSL, ACSL4, MDH2, GLUL, PSME1, ACOX1, CA4, SDHD, HADH, AQP7, HMGCS1, UGDH, IL4I1, PCBD1, GPD2, HSD17B11, ERP29, FMO1, ODC1, CD36, DECR1, GCDH, ALDH3A2, BPHL, PTS, ADH7, ALDH1A1, PDHB, TP53INP2

Column: 12935_2021_1809_MOESM1_ESM.docx-0-Glutamine_Metabolism
Caption: GSVA scores as “glycolytic score”, “fatty acid score” and “glutamine score” respectively. Additional file **1**  Additional file 1: Supplementary Figures and Tables
Genes (65): GLUL, HAL, ASRGL1, ALDH18A1, GLS2, CTPS2, ALDH5A1, ASS1, GAD1, GFPT2, PHGDH, OTC, ART4, GGH, NIT2, PRODH2, GCLM, NOS3, GAD2, FAH, UROC1, GFPT1, PPAT, GLS, FPGS, GOT1, GCLC, FTCD, PFAS, TAT, SLC1A3, DAO, NOXRED1, SIRT4, PRODH, OAT, CAD, GLUD1, NAGS, MECP2, GOT2, DDAH1, MTHFS, PYCR1, ASNSD1, DDAH2, AMDHD1, PYCR3, ADSS1, GGT1, PYCR2, GLUD2, ARG1, ARG2, CTPS1, GMPS, ASNS, CPS1, NOS2, NOS1, AADAT, ASL, ALDH4A1, LGSN, AGMAT
